Paper: PMC11613877
Source: Rummagene, which extracts columns of genes from supplementary tables. Genes are given as human symbols even where the study used another organism, and not in the table's order.

Column: 40851_2024_243_MOESM16_ESM.xls-Pan-metazoan-Unnamed_2
Genes (8): PSMD2, MOCS3, PHGDH, CDH1, MRM3, MTCL1, CPSF3, DHRS12

Column: 40851_2024_243_MOESM16_ESM.xls-X_laevis-Unnamed_2
Genes (35): PPM1G, RAF1, NMT2, KIF22, NEDD8, FMR1, IK, SYNE1, PRIM1, FKBP3, FLNC, GMNN, TPX2, ACTC1, CDC6, GSN, AGK, ACTA2, SRP68, TMOD3, JUP, CTNNB1, CUL4B, PRRC2B, MAP4, CTTN, KARS1, FAM76B, LIMA1, WDR18, KHSRP, NUCLEOLIN, EIF3H, EEF1A2, CSTF3

Column: 40851_2024_243_MOESM16_ESM.xls-N_vec-Unnamed_2
Genes (20): KHSRP, FIP1L1, WFDC5, SUN1, NOL6, PSAT1, KRT19, HNRNPA3, PCCA, HIC2, CTNNB1, RAE1, SEC23B, PCCB, DDX54, PFKM, PLIN2, GRSF1, OCIAD2, PPOX

Column: 40851_2024_243_MOESM16_ESM.xls-E_flu-Unnamed_2
Genes (23): MCM2, PSMD2, PGK1, ALDOA, MT-CO2, ZFHX2, MCM7, SUPT16H, CTNNB1, BTAF1, SND1, UBA52, TUBB4B, LPP, TUBA1C, KIF20A, CC2D1A, FOCAD, TES, TKT, NDUFA10, PYGL, MCM6

Column: 40851_2024_243_MOESM16_ESM.xls-N_vec_X_lae-Unnamed_2
Genes (9): UQCRQ, RPL3, NUSAP1, PDHA1, HSPA5, JUP, CTNND1, STAU1, APC

Column: 40851_2024_243_MOESM16_ESM.xls-N_vec_E_flu-Unnamed_2
Genes (5): ITLN2, PROM1, IDH3A, TUBB2B, PC

Column: 40851_2024_243_MOESM16_ESM.xls-N_vec_B_mik-Unnamed_2
Genes (14): ALDH18A1, PSMA6, VTA1, NUP93, GCN1, NUP98, CAD, NUP58, IRAG2, SUN1, MTX1, NRBP1, NEK9, SEC24B

Column: 40851_2024_243_MOESM16_ESM.xls-E_flu_B_mik-Unnamed_2
Genes (17): LYPLA2, ENO1, NUP205, TUBB, ANXA7, ATG3, OGT, SCYL1, TRIM28, ZP3, DCLRE1A, CERT1, ZP4, SAE1, ETFA, SEC31B, GSTT1

Column: 40851_2024_243_MOESM16_ESM.xls-NV_BM_EF-Unnamed_2
Genes (13): MELK, GBE1, USP5, ETFA, PHB2, GATD3, YWHAZ, YWHAB, POLR2A, SEC23B, CAPN1, MCCC1, PYCR2

Column: 40851_2024_243_MOESM16_ESM.xls-XL_NV_BM-Unnamed_2
Genes (6): CUL9, CTNNA1, ARVCF, PLIN3, IST1, FNBP1L
